Paper: PMC11717622
Source: Rummagene, which extracts columns of genes from supplementary tables. Genes are given as human symbols even where the study used another organism, and not in the table's order.

Column: v1.xml-Table_3-Biomarker
Genes (17): CXCL12, FLT1, FLT4, GDF2, HGF, ICAM1, IL6, IL6R, KDR, NT5E, SPP1, THBS2, TIMP1, VCAM1, VEGFA, VEGFC, VEGFD
